Paper: PMC8597077
Gene lists read by software from the paper's tables and supplementary files (Rummagene). Names were converted to human gene symbols, whatever the organism studied; row order is not kept.

Column: ALZ-17-1663.nxml--Gene_symbol
Caption: Next, we performed gene‐based tests (Table **2**)  Associations of variants aggregated according to genes with plasma Aβ levelsPlasma Aβ1‐40PSEN2CCKRNF214BACE1APPPlasma Aβ1‐42APOEAPOC1Plasma Aβ1‐42/Aβ1‐40 ratioZNF397
Genes (8): ZNF397, APOC1, PSEN2, CCK, BACE1, APOE, APP, RNF214
